Source: Rummagene, which extracts columns of genes from supplementary tables. Genes are given as human symbols even where the study used another organism, and not in the table's order.

Genes (35): ADAMTS6, C1QTNF3, CDA, CDCP1, CMTM7, COL22A1, COL8A1, CP, CST6, CXCL16, EDIL3, EFNA4, ERBIN, FCGR3A, FGF1, HAPLN3, HPSE, IL1RN, IL4I1, ITGB4, KLK6, LAMC2, LCN2, MMP28, NMU, NRG3, NRP2, PLAUR, SEMA3C, SERPINA1, SPOCK1, TGFA, TNFSF11, TNFSF13, WNT2
Column: v1.xml-Table_1-gene_symbol

Paper: PMC3838447
